Source: Rummagene, which extracts columns of genes from supplementary tables. Genes are given as human symbols even where the study used another organism, and not in the table's order.

Genes (12): ZNF613, KATNAL2, BANF1, VHL, LAMB2, POLR2H, ELOB, TMPRSS2, LYRM4, ATL2, GSPT1, SUPT16H
Column: 41598_2025_Article_95644.nxml-Table_1-Gene

Genes (5): CA9, ACE2, VEGFA, TMPRSS2, PGK1
Column: 41598_2025_95644_MOESM3_ESM.xlsx-Suppl_Table_3_RT-qPCR_primers-Supplementary_Table_3_RT-qPCR_primer_sequences

Paper: PMC11976923
